Paper: PMC5850344
Source: Rummagene, which extracts columns of genes from supplementary tables. Genes are given as human symbols even where the study used another organism, and not in the table's order.

Column: dex320.nxml--Symbol
Caption: The 11 transcripts (Table **II**)  The 11 transcripts down-regulated in CCs from the positive outcome group compared to CCs in the negative outcome groupAKT1ARHGEF7BCL2L1CCND1E2F1HRASKCNH2PIK3C2ASHC1SOS1SPP1
Genes (11): AKT1 ARHGEF7 BCL2L1 CCND1 E2F1 HRAS KCNH2 PIK3C2A SHC1 SOS1 SPP1
